Paper: PMC7886651
Gene lists read by software from the paper's tables and supplementary files (Rummagene). Names were converted to human gene symbols, whatever the organism studied; row order is not kept.

Column: 41417_2020_Article_183.nxml--Tumour-associated_antigen_s_with_MHC_II-restricted_epitopes
Genes (6): TYR, ERBIN, BIRC5, MUC1, TERT, PMEL
